Paper: PMC7203721
Gene lists read by software from the paper's tables and supplementary files (Rummagene). Names were converted to human gene symbols, whatever the organism studied; row order is not kept.

Column: 41423_2020_435_MOESM1_ESM.xlsx-m1-660-HGNC_SYMBOL
Caption: genes that showed at least a two-fold difference between M1 and M2 macrophages (Table **S1**)  Table S1
Genes (635): AARS1, ABCG1, ABHD5, ACSL1, ACVR1B, ACVRL1, ADAM28, ADAMDEC1, ADGRA2, ADGRE2, ADM, ADORA2A, ADRB2, AGA, AIFM2, AIM2, AK1, AK4, AKAP7, ALAS1, ALCAM, ALDH1A1, ALDH1A2, ALPK1, ANKRD22, ANKRD28, APOA2, APOBEC3A, APOC1, APOE, APOL1, APOL2, APOL3, APOL6, APOO, AQP9, ARAP3, ARC, ARHGAP24, ARHGAP5, ARID3B, ARID5B, ARL4A, ASF1B, ASNS, ATF3, ATP1A1, ATP6V0D2, ATXN7, B2M, B4GALT5, BACH1, BAG3, BASP1, BATF2, BCAT1, BCL2, BCL2A1, BHLHE41, BST1, BTG1, BTG3, BTN3A1, BTN3A2, BTN3A3, C12orf57, C1R, C1RL, C1S, C3, C3AR1, C5AR1, CA2, CACNA2D4, CALCOCO2, CALHM6, CARD19, CASP4, CASP5, CASP7, CAVIN1, CBS, CBX8, CCDC57, CCL2, CCL20, CCL3, CCL5, CCL7, CCL8, CCND1, CCND2, CCRL2, CD14, CD274, CD300E, CD300LF, CD38, CD44, CD48, CD55, CD69, CD7, CD72, CD82, CD86, CDA, CDCP1, CDK17, CDKN2D, CEBPB, CEBPG, CEP15, CES1, CFB, CHI3L1, CKAP4, CLCF1, CLDN23, CLDN7, CLEC4D, CLEC4E, CLEC5A, CLN8, CLU, CMPK2, CNIH1, CNIH4, COL8A2, COXFA4L3, CP, CPD, CPEB4, CRABP2, CRISPLD2, CRTAM, CRYAB, CSF1, CSRNP2, CST6, CTSD, CTSL, CTTN, CUL1, CXCL1, CXCL10, CXCL11, CXCL2, CXCL3, CXCL8, CXCL9, CYB5R2, CYBB, CYP27A1, CYP27B1, DDIT3, DDIT4, DDX60, DDX60L, DEFB1, DENND2D, DHRS9, DNAJA4, DNAJB1, DNAJB5, DNAJC5B, DOT1L, DRAM1, DTNB, DTX3L, DUSP1, DUSP10, DUSP5, DUSP6, DUSP8, EAF1, ECE1, ECSCR, EDN1, EGR1, EGR3, ELL2, EML4, EMP1, ENO2, ENPP4, EPSTI1, EREG, ERN1, ERO1A, ETV5, F3, F8, FAM107B, FAM20A, FAM20C, FAM89A, FANCA, FAR2, FBP1, FCAR, FCGR1A, FCGR3A, FCN1, FDX1, FEM1C, FFAR2, FGR, FLT1, FLT3LG, FOS, FOSB, FOXP4, FPR1, FPR2, FRAT1, FTH1, FXYD6, G0S2, GBP1, GBP2, GBP3, GBP4, GBP5, GCH1, GCHFR, GDF15, GEM, GIMAP4, GIMAP5, GIMAP6, GIMAP8, GJB2, GK, GLT1D1, GLUL, GMPR, GPC4, GPCPD1, GPD2, GPR65, GPR68, GPR84, GSDME, GSTO1, GTPBP2, GYPC, H2BC21, HAPLN3, HBEGF, HERC5, HFE, HIVEP1, HIVEP2, HK2, HLA-A, HLA-B, HLA-C, HLA-F, HMGA1, HPS3, HS3ST3B1, HSD11B1, HSPA1A, HSPA1B, HSPA6, HTRA4, ICAM1, IDO1, IFI27, IFI35, IFI44L, IFI6, IFIH1, IFIT1, IFIT2, IFIT3, IFITM1, IKBKE, IL10RB, IL15, IL15RA, IL18, IL1A, IL1B, IL1RN, IL23A, IL27, IL2RG, IL32, IL6, INHBA, INPP5F, IRAK2, IRF1, IRF7, IRF8, ISG15, ISG20, ITGA5, ITGA7, ITGAL, ITGB7, ITPRIP, JAK2, JAK3, JUN, KCNMB1, KCNN4, KLF5, KLF9, KMO, KREMEN1, KSR1, KYNU, LAMB3, LAP3, LAT, LDLR, LGALS2, LGALS3BP, LGALS9, LILRA1, LILRA2, LILRA5, LILRB1, LILRB3, LILRB4, LIMK2, LMNB1, LONRF1, LONRF3, LRP12, LRRC32, LY6E, LYSMD2, LYZ, MAFF, MAML2, MAP4K3, MARCO, MATK, MBD2, MCEMP1, MCL1, MDK, MEFV, METTL6, METTL9, MFSD2A, MGAM, MICALL1, MITF, MLKL, MMP19, MMP9, MPZL2, MRPS6, MSC, MSR1, MT1E, MT1F, MT1G, MT1H, MT1X, MT2A, MTF1, MTG1, MTHFD2, MTHFS, MUC1, MX1, MYADM, MYD88, MYOF, NAMPT, NBN, NCF1, NCOA7, NCS1, NDRG1, NEDD9, NFE2L1, NFKBIZ, NINJ1, NIPAL4, NLRC4, NLRC5, NMB, NMI, NOTCH3, NPC1, NR1H3, NR4A1, NR4A2, NRIP3, NUPR1, OAS2, OAS3, OASL, OLR1, OPTN, OTUD1, P2RX4, P2RX7, PAG1, PARP10, PARP14, PARP9, PCGF2, PCNX1, PDE4B, PDE4DIP, PDGFA, PDPN, PHLDA3, PIGA, PIK3AP1, PIK3CB, PIM1, PLA2G4C, PLAAT4, PLAUR, PLEK, PLEKHF1, PLIN2, PLK3, PLSCR1, PMAIP1, PNKD, PNRC1, POLB, PPARG, PPP1R15A, PPP1R15B, PRG2, PRKAR1B, PRKCB, PRKCH, PSMA6, PSMB8, PSMB9, PSME2, PSTPIP2, PTGS2, PTK2B, PTPN1, PTPN12, PTPRM, RAB13, RAB20, RAB27A, RAB5IF, RABGEF1, RAC2, RAD51AP1, RAI14, RASGEF1B, REC8, RFX2, RGS16, RGS3, RHBDF2, RHOH, RHOU, RILPL2, RIPK2, RMC1, RNF149, RNF175, RPS6KA2, RRAD, RRP12, RSAD2, S100A12, S100A13, S100A8, S100A9, S100P, S1PR3, SAMD4A, SAP30, SAT1, SAV1, SBNO2, SCARB2, SCML1, SCO2, SDC4, SDSL, SECTM1, SELENOM, SEMA4D, SEMA6B, SERPINA1, SERPINB2, SERPINE1, SERPING1, SERPINH1, SERTAD2, SESN2, SFMBT2, SGK1, SGMS2, SH2B2, SH3BP5, SIK1, SIK3, SLAMF7, SLC11A1, SLC1A3, SLC1A4, SLC1A5, SLC22A4, SLC25A37, SLC2A3, SLC31A1, SLC31A2, SLC38A2, SLC41A2, SLC43A3, SLC44A2, SLC5A3, SLC6A12, SLC6A8, SLC7A5, SLC7A7, SLC8A1, SLC9A1, SLCO4A1, SLFN5, SNAI1, SNTB1, SNX10, SOCS3, SOD2, SP110, SP140, SPAG4, SPARC, SPATA13, SPHK1, SPINK1, SPP1, SPRY2, SPSB1, SPTBN1, SQOR, SRC, ST3GAL6, STAT1, STAT2, STING1, STOM, STX11, SUN2, SUSD3, SUSD6, TAGAP, TANK, TAP1, TAP2, TARS1, TCEAL9, TCF7L2, TGIF1, TGM2, TICAM2, TIE1, TIFA, TLR1, TLR2, TLR8, TM4SF19, TMEM140, TMEM217, TMEM38B, TMEM53, TMEM88, TMPO, TMT1B, TNF, TNFAIP2, TNFAIP3, TNFAIP6, TNFRSF12A, TNFRSF18, TNFRSF1B, TNFRSF21, TNFSF10, TNFSF14, TNFSF8, TNFSF9, TNNI2, TNS3, TP53INP2, TRAF3IP2, TREM1, TRIB3, TRIM21, TRIM22, TRIM25, TRPV4, TSC22D1, TSC22D3, TSPAN3, TUBE1, TYMP, UBD, UBE2J1, UBE2L6, UPP1, USP11, UXS1, VAMP5, VCAN, VEGFA, VNN1, VNN2, VPS37C, VSIG4, WARS1, WDFY1, WTAP, XAF1, XKR8, XRN1, YARS1, ZBTB43, ZC3H12A, ZC3H12C, ZCCHC2, ZFAND2A, ZNF697, ZNFX1

Column: 41423_2020_435_MOESM1_ESM.xlsx-m2-881-HGNC_SYMBOL
Caption: genes that showed at least a two-fold difference between M1 and M2 macrophages (Table **S1**)  Table S1
Genes (867): ABAT, ABCA7, ABCC4, ABCC5, ABCF2, ABHD14A, ABHD15, ACAP3, ACCS, ACE, ACKR3, ACOT7, ACSF2, ACSS1, ACTB, ACTG1, ADAM15, ADAM19, ADAMTS10, ADCK1, ADGRE1, ADI1, ADISSP, ADORA3, AEBP2, AFMID, AGAP2, AGFG2, AGPAT1, AGPAT4, AHCY, AIFM1, AIG1, AKR1B1, ALAD, ALDH16A1, ALDH1B1, ALDH4A1, ALG1, AMACR, AMPD2, ANKH, ANKRD50, ANXA6, AP1B1, AP2A2, AP2M1, AP4M1, APBA1, APIP, APPL2, APRT, AQP3, ARHGAP10, ARHGAP4, ARHGDIB, ARHGEF17, ARHGEF40, ARHGEF6, ARL4C, ARMC6, ARMCX1, ARRB1, ARRDC1, ARV1, ASRGL1, ATG4C, ATP10D, ATP13A2, ATP6V0E2, ATP8B4, AUH, AVEN, B3GNT5, BACE1, BAIAP2, BATF3, BBLN, BCAT2, BCS1L, BDH2, BLNK, BLTP2, BLVRA, BLVRB, BMP2K, BOP1, BPHL, BTK, BYSL, BZW2, C17orf58, C1QC, C1orf216, C20orf96, C2CD2, C9orf72, CALCRL, CALM2, CAMK1D, CAMK2G, CAP1, CAPN1, CAPNS1, CARD9, CASD1, CASP6, CASTOR1, CAT, CBR3, CBX1, CBX6, CCDC106, CCDC80, CCDC85B, CCDC88B, CCL13, CCL17, CCL18, CCL22, CCL23, CCNY, CD163L1, CD180, CD1B, CD1C, CD1E, CD200R1, CD209, CD302, CD320, CD33, CD36, CD4, CD59, CD93, CDC25B, CDCA7L, CDK2AP1, CDR2, CDR2L, CEMIP2, CEMP1, CEP68, CERCAM, CERK, CES4A, CFD, CFH, CFL2, CFP, CHCHD7, CHID1, CHN2, CHST12, CHST13, CIITA, CIPC, CISD1, CISH, CKAP2, CLDN1, CLDN4, CLEC10A, CLEC11A, CLEC3B, CLEC4A, CLEC4G, CLIC2, CLIP2, CMKLR1, CNN2, CNPY4, CNRIP1, COL18A1, COL23A1, COLEC12, COMTD1, COQ8A, CORO1A, CORO7, CPT1A, CPVL, CREB5, CREBL2, CREM, CRIP1, CROCC, CRYL1, CRYZ, CST3, CST7, CTNNAL1, CTNNBIP1, CTPS2, CTSC, CTSF, CTSW, CYBRD1, CYSLTR1, DAAM1, DBNL, DBP, DCTPP1, DDR1, DEF6, DELE1, DENND11, DEPTOR, DEXI, DGKD, DHCR7, DIP2B, DIPK1A, DMPK, DMWD, DNM1, DNMT1, DOCK1, DOCK10, DOCK2, DOCK7, DOK2, DPEP2, DPH2, DPP4, DPY19L1, DPYSL2, DST, DTNA, DUSP22, EARS2, EBI3, EBPL, ECM1, EEF2K, EEFSEC, EEPD1, EFHD2, EGFL7, EHD4, EHMT2, EIF2AK4, ELAC2, ELK3, ELMO1, EMB, EMILIN2, ENGASE, ENPP2, ENTPD6, ENTR1, EPAS1, EPB41, EPB41L2, EPDR1, EPHX1, EPN2, EPS15, ERCC2, ERG28, ERI1, ESYT1, ETV3, EVI5, EXT1, F13A1, FABP3, FABP4, FABP5, FADS2, FARP1, FASN, FBXO5, FCER1A, FCER2, FCGRT, FCHO1, FECH, FES, FGD2, FGD5, FGL2, FHOD1, FKBP1B, FOLR2, FOXRED2, FRMD4A, FRMD4B, FSCN1, FSTL3, FUCA1, FURIN, FUT7, FZD2, GAB3, GAL3ST4, GANC, GAS2L3, GAS6, GASK1A, GASK1B, GATD1, GATM, GCNT1, GFOD1, GFRA2, GGT5, GIPC1, GLIPR1, GLIS2, GNG2, GNPDA1, GOLGA8A, GOLGA8B, GOLM1, GOLPH3L, GPAT2, GPATCH4, GPD1L, GPR141, GPR153, GPR155, GPR160, GPR183, GPR34, GPR35, GRAMD4, GRWD1, GSDMA, GSTM4, GSTP1, GTPBP3, GZF1, HACD2, HADH, HES6, HFE, HGSNAT, HHEX, HINT1, HLA-DOA, HLA-DPA1, HLA-DPB1, HLA-DQB1, HLA-DQB2, HLA-DRA, HLA-DRB1, HLA-DRB5, HMBS, HMGN3, HMOX1, HOMER2, HRH1, HS3ST1, HS3ST2, HSF4, HSPG2, HYAL3, HYCC1, HYI, ICA1, ID3, IDH1, IER3, IGFBP2, IGFBP4, IGFBP7, IL10, IL16, IL1R1, IL1R2, IL21R, IL27RA, IMMP2L, IMPA2, INF2, INPP5D, IRAG2, IRF4, ISOC2, ISYNA1, ITGA4, ITGA9, ITGB5, ITM2C, ITPR2, ITSN1, JADE1, JAG1, JPT1, JUP, KAT2A, KCNK6, KCNQ1, KCTD17, KCTD3, KCTD7, KIFC2, KLF11, KLHDC3, KRT17, LAMB2, LAMP3, LANCL2, LAPTM4B, LGMN, LILRB5, LIMA1, LIMD2, LIMS2, LIPA, LLGL2, LMTK1, LPAR6, LRIG1, LRP11, LRRC45, LRRK1, LTB, LTBP2, LTC4S, LY6G5B, LYPD3, MAF, MAFB, MAGED2, MAGEF1, MAML3, MAN1C1, MAOA, MAP2K6, MAP3K14, MAP3K4, MAP3K6, MAP3K8, MAP4K1, MAP7, MAPK11, MARVELD1, MAT2A, MATCAP1, MATN2, MAZ, MCCC1, MCOLN2, MED25, MEGF6, METRN, METTL27, MFNG, MFSD1, MGAT5, MGST2, MLEC, MMD, MMP12, MOSPD3, MPEG1, MPST, MRI1, MRPL3, MRPL9, MRTFA, MS4A4A, MS4A6A, MTFMT, MTHFD1L, MTMR1, MTMR10, MTRES1, MTSS1, MTURN, MVD, MVK, MXD4, MYC, MYCBP, MYL6, MYL9, MYO18A, MYO5A, MYO7A, NAA40, NAAA, NAGA, NAGPA, NAIP, NBPF1, NCAPH, NCKAP1L, NDRG2, NECTIN1, NEFH, NEIL1, NEK3, NET1, NFIL3, NICOL1, NINJ2, NIPAL2, NISCH, NLN, NME1, NME3, NME4, NOL6, NOP16, NOXA1, NPDC1, NPEPPS, NPM3, NPR1, NQO1, NR2C1, NRBP2, NRGN, NT5DC1, NT5DC2, NTHL1, NUDT1, NUDT14, NUDT16, OAZ3, OGG1, OLFML2B, OLFML3, OSBPL1A, OSBPL3, OSBPL5, OSBPL7, OTUD6B, OTULINL, P2RY11, P2RY12, P2RY14, P2RY6, PAAF1, PACS2, PAICS, PALLD, PAOX, PAQR4, PAQR7, PARM1, PARP1, PARP8, PBXIP1, PCYOX1L, PCYT2, PDE2A, PDE6G, PDGFC, PDIA5, PDK2, PDLIM2, PEBP1, PELP1, PEPD, PER3, PFAS, PHACTR1, PHETA1, PHETA2, PHLDB3, PHOSPHO1, PHTF2, PIAS2, PIK3CG, PIK3R1, PIPOX, PKIB, PLAU, PLBD2, PLCB2, PLCL1, PLD2, PLPP1, PLSCR3, PLTP, PMP22, PMVK, PNPLA7, POGLUT1, POLR2L, PON2, POP5, PPAN, PPFIBP2, PPIA, PPIC, PPIP5K1, PPM1F, PPM1L, PPP1R14A, PPP1R16A, PPP1R3B, PPT1, PRDM1, PRDX2, PRKACB, PRKAR2B, PRMT1, PRMT7, PRORP, PROS1, PRPS1, PRR11, PRSS21, PRSS36, PTDSS2, PTGFRN, PTGIR, PTGS1, PTMS, PTOV1, PTRH1, PWP2, PWWP2B, PXN, QPRT, RAB33A, RAB35, RAB3IL1, RAMP1, RASA4, RASGRP3, RASGRP4, RASSF1, RASSF2, RBMS2, RBP1, RCBTB1, RCCD1, RCN3, REEP5, REXO2, RGL1, RGL2, RGS14, RGS18, RHOBTB1, RHPN1, RNASE1, RNASE6, RNPEPL1, ROGDI, ROR2, RPL10A, RPL7A, RPSA, RRP1B, RRS1, RTEL1, RUFY4, RUNX2, RUSC1, S100A4, S100B, S1PR1, SARS2, SASH3, SATB1, SCAMP2, SCARB1, SCFD2, SCRN1, SCRN2, SELENBP1, SELENOP, SELPLG, SEMA4A, SEPHS1, SERPINF1, SERPINF2, SESN3, SFXN5, SGPL1, SGSM2, SH2B3, SH3BP4, SH3PXD2A, SHMT1, SHPK, SIGIRR, SIGLEC1, SIGLEC10, SIGLEC12, SKI, SLA, SLC12A9, SLC16A10, SLC17A9, SLC25A38, SLC2A8, SLC33A2, SLC36A1, SLC37A4, SLC38A6, SLC38A7, SLC39A10, SLC40A1, SLC46A1, SLC46A3, SLC47A1, SLC7A6, SLC7A8, SLC9A9, SLCO2B1, SLX4, SMAD1, SMAD3, SMARCD2, SNCA, SNRNP25, SNX2, SNX24, SNX29, SNX8, SOCS2, SORBS3, SORD, SORL1, SOX4, SPINDOC, SPINT2, SPN, SQLE, SRM, SRPK2, ST6GAL1, STAB1, STAC3, STAMBPL1, STK11IP, STK26, STK32C, STK39, STMN3, STX2, SUCNR1, SUFU, SULT1A1, SUOX, SURF6, SUSD1, SVIL, SWAP70, SYNGR2, SYNJ2, TACC3, TACSTD2, TAF6L, TBC1D14, TBC1D16, TBC1D22A, TBC1D4, TBCB, TBCD, TBXAS1, TCF3, TCF4, TDRKH, TFPI, TGFA, TGFBI, THBS1, THG1L, TIMP3, TIPE2, TK2, TLR5, TM7SF2, TMC8, TMEM102, TMEM106A, TMEM14A, TMEM223, TMEM273, TMEM37, TMEM44, TMEM71, TMEM86A, TMEM97, TMT1A, TNFRSF11A, TNFSF13, TNK2, TOP1MT, TOR3A, TP53, TP53I3, TPCN1, TPM1, TPM2, TRAM2, TREM2, TREML1, TRIM36, TRIM47, TRIM65, TRPV2, TSEN54, TSPAN15, TSPAN32, TSPAN33, TSPAN4, TSPAN7, TTC7A, TTC9C, TTYH2, TUBA1A, TUBA1B, TUBB, TUBB3, TULP3, TXNDC16, TXNDC5, TXNRD2, UBAP2L, UCP2, ULK2, UROS, USP5, USP53, VARS1, VASH1, VCL, VENTX, VPS35L, VPS50, WDFY2, WDFY4, WDR6, WDR77, WDR81, WDR91, WNT5A, WNT5B, WWP1, XYLT1, YWHAH, ZBED3, ZC3H12D, ZC3H7B, ZDHHC8, ZFYVE21, ZG16B, ZKSCAN4, ZMYM6, ZNF124, ZNF185, ZNF219, ZNF280D, ZNF296, ZNF33A, ZNF358, ZNF362, ZNF428, ZNF467, ZNF496, ZNF512, ZNF512B, ZNF589, ZNF641, ZNF710, ZNF789
